Paper: PMC4158260
Source: Rummagene, which extracts columns of genes from supplementary tables. Genes are given as human symbols even where the study used another organism, and not in the table's order.

Column: ABI2014-104823.nxml--Enzyme
Caption: class II Homo sapiens enzyme. The active site of each enzyme is listed in **Table 2**  Catalytic site of HDAC class II Homo sapiens enzymeHDAC4HDAC5HDAC6HDAC7HDAC9HDAC10
Genes (6): HDAC5, HDAC9, HDAC4, HDAC10, HDAC6, HDAC7
